Gene lists read by software from the paper's tables and supplementary files (Rummagene). Names were converted to human gene symbols, whatever the organism studied; row order is not kept.

Genes (149): ACKR3, ACTA2, ACVR1, ACVRL1, AGT, AKT1, AKT2, ANXA1, APELA, APLN, APLNR, ATF4, BDNF, BLVRA, BMP6, BMP7, BMPR2, CAVIN1, CCBE1, CCL2, CD276, CD44, CD68, CD9, CDH1, CDH11, CDH2, CDH5, CLDN11, CLOCK, COL1A1, COL5A1, CPT2, CTNNB1, CXCL10, CXCL8, DDAH1, DLL4, DNAJB6, DPP4, EDN1, EFEMP2, EPAS1, ERG, ETS1, FERMT2, FGF2, FGFR1, FLI1, FOXO1, FRS2, GATA5, GDF2, GREM1, HDAC3, HEY2, HIF1A, HMGA1, HMGA2, HMGB1, HNF4A, HSPA9, HSPB1, IFNG, IL11, IL11RA, IL1B, IL6, INPPL1, IRF7, ITGB1, KDM4B, KDR, KITLG, KLF2, KMT5A, KRIT1, LAMB1, LAMB2, LOXL2, MAP4K4, MAPK1, MAPK3, MECP2, MMP1, MMP19, MMP2, MMP3, MYD88, NAMPT, NFKB1, NGFR, NOD2, NOTCH1, NOTCH4, NR2F2, NR4A1, NRP1, PARP1, PEBP1, PECAM1, PF4, PFN2, PIEZO2, PLEK2, PLXND1, PPIA, PRKG1, PTGDS, PTH, PTPRC, RASAL1, RBPJ, RETNLB, ROBO4, ROCK1, RUNX1, RUNX3, SDC4, SEMA3C, SEMA7A, SIRT1, SMAD1, SMAD2, SNAI1, SNAI2, SOX4, SOX7, SOX9, STAT1, TET1, TGFB1, TGFB2, TGFB3, TGFBR1, TGFBR2, TIPE2, TLR2, TLR4, TNF, TNFRSF11B, TNXB, TP53, TRPM7, TUBB3, VEGFA, VEGFC, VIM, ZEB1
Column: 41598_2025_20302_MOESM3_ESM.xlsx-Sheet1-EndMTRGs

Genes (8): CDH11, FGF2, ITGB1, MAPK1, NR4A1, SMAD1, TUBB3, VIM
Column: 41598_2025_20302_MOESM4_ESM.xlsx-Sheet1-mRNA; 41598_2025_20302_MOESM5_ESM.xlsx-Sheet1-mRNA

Genes (117): ACIN1, ALYREF, AQR, BCLAF1, CDK1, CHTOP, CNBP, CPSF1, CPSF2, CPSF4, CPSF6, CPSF7, CSTF2, CSTF2T, CTCF, DDX3X, DDX5, DDX54, DDX6, DHX36, DHX9, EIF3A, EIF4A3, ELAVL1, ELAVL3, EWSR1, EXOSC5, FAM120A, FIP1L1, FMR1, FTO, FUS, FXR1, FXR2, G3BP1, GRWD1, GTF2F1, HDLBP, HNRNPA1, HNRNPA2B1, HNRNPC, HNRNPK, HNRNPL, HNRNPM, HNRNPU, IGF2BP1, IGF2BP2, IGF2BP3, ILF3, KHDRBS1, KHSRP, LARP1, LARP4B, LIN28A, LIN28B, MATR3, MBNL1, METTL1, METTL3, MOV10, MSI1, MSI2, MTDH, NONO, NUDT16L1, NUDT21, NXF1, PCBP2, POLR2A, PRPF8, PTBP1, RBFOX1, RBFOX2, RBM10, RBM15, RBM15B, RBM4, RBM47, RBM7, RBMX, RC3H1, RNF10, RNPS1, SAFB, SAFB2, SCAF4, SCAF8, SF3B1, SFPQ, SLBP, SND1, SOX2, SP1, SRRM4, SRSF1, SRSF3, SRSF7, SSB, TAF15, TARDBP, TFIP11, TOP3B, TRA2B, TRMT10A, U2AF1, U2AF2, UPF1, WDR33, WDR4, XRN2, YBX1, YTHDC1, YTHDF1, YTHDF2, YTHDF3, ZC3H7B, ZCCHC14
Column: 41598_2025_20302_MOESM4_ESM.xlsx-Sheet1-RBP

Genes (81): ATF3, BCL11A, BCL3, BHLHE40, BRD2, BRD4, CEBPA, CEBPB, CHD7, CREBBP, CTCF, E2F1, E2F6, EBF1, EGR1, ELF1, EP300, ERG, ETS1, ETV1, FLI1, FOS, FOSL1, FOSL2, FOXA1, FOXA2, GABPA, GATA1, GATA2, GATA3, GATA6, HDAC1, HNF4A, HOXB13, IRF4, JUN, JUNB, JUND, KMT2A, MAFK, MAX, MAZ, MECOM, MED1, MXI1, MYC, MYCN, NFIC, NR2F2, NR3C1, NRF1, POLR2A, RAD21, RCOR1, RELA, RUNX1, RXRA, SMAD3, SMAD4, SMARCA4, SMARCB1, SMARCC1, SP1, SPI1, SRF, SS18, STAT3, TAL1, TBP, TCF12, TCF7L2, TEAD1, TEAD4, TFAP2A, TFAP2C, TRIM28, USF1, USF2, YY1, YY1AP1, ZBTB40
Column: 41598_2025_20302_MOESM5_ESM.xlsx-Sheet1-TF

Genes (24): APLNR, CCBE1, CD276, CD9, COL1A1, COL5A1, HDAC3, HMGB1, IL6, ITGB1, KDR, MAPK3, NGFR, NR2F2, NR4A1, PARP1, RUNX1, SNAI1, SOX4, SOX7, TET1, TGFB2, TUBB3, VIM
Column: 41598_2025_20302_MOESM6_ESM.xlsx-EM_FDR_0_05-gene_symbol; 41598_2025_20302_MOESM6_ESM.xlsx-EM_FDR_0_05____log2FC_0_30-gene_symbol; 41598_2025_20302_MOESM6_ESM.xlsx-EM_FDR_0_05____log2FC_0_58-gene_symbol

Genes (15): ACTA2, AKT2, CLDN11, FGF2, FLI1, KLF2, KRIT1, MAPK1, PECAM1, SEMA7A, SMAD1, SOX4, TGFBR1, TRPM7, VIM
Column: 41598_2025_20302_MOESM6_ESM.xlsx-RM_FDR_0_05-gene_symbol

Genes (10): ACTA2, CLDN11, FGF2, FLI1, KLF2, PECAM1, SEMA7A, SOX4, TRPM7, VIM
Column: 41598_2025_20302_MOESM6_ESM.xlsx-RM_FDR_0_05____log2FC_0_30-gene_symbol

Paper: PMC12540761
